Source: Rummagene, which extracts columns of genes from supplementary tables. Genes are given as human symbols even where the study used another organism, and not in the table's order.

Genes (65): APOB, IL4I1, PYY, SULT2B1, LGALS1, MYO15A, ANXA3, ST3GAL1, ASTL, BHMT, CAPN9, VIL1, STYK1, KCNJ16, AP1S3, GCNT3, KCNJ15, P2RX4, MUSK, ADGRF3, CAPN2, RAB19, B4GALNT3, ADGRG4, GDPD2, MUC2, PRSS27, KRT1, ABCA12, ITGB6, MYBPC3, BNIP3, RYR2, MYC, LGALS3BP, ACAA2, AQP3, SLC43A3, ITGB4, ST3GAL2, TECTA, PGC, ANPEP, HLF, UMOD, ATP2A1, ASMT, MUTYH, CDH17, STXBP5, STAT1, GUCY2C, BCO2, LRAT, HABP2, TAS1R1, C3, ANXA2, PDIA2, GSN, KRT2, DNASE1, B3GNT7, TRPM5, TLR5
Column: pone.0173238.s004.xls-LS_LvsHS_L_DEGannot-KO_Name
Caption: 271 genes showed down-regulated in the LS group relative to HS group (S3 and **S4**)  Information of 455 differential expressed genes between LS and HS groups.(XLS)  Click here for additional data file

Paper: PMC5333887
